Paper: PMC9355974
Source: Rummagene, which extracts columns of genes from supplementary tables. Genes are given as human symbols even where the study used another organism, and not in the table's order.

Column: 41598_2022_Article_17798.nxml--Gene_symbol
Caption: the observed phenotypic differences, particularly in lipid metabolism (see below). The expression analysis revealed **1**  Top 10 significantly DEGs (sorted by padj, ascending) in the differential expression analysis CDC cows versus CDF cowsAPOBGSTM1, ENSBTAG00000037673CYP3A5GSTM1, ENSBTAG00000017765GSTM3SULT2A1EBPLELOVL6CYP7A1DBI
Genes (8): CYP7A1, APOB, DBI, ELOVL6, CYP3A5, SULT2A1, GSTM3, EBPL

Column: 41598_2022_17798_MOESM10_ESM.xlsx-regulators_DESEq2_Liver_all_TiH-Upstream_Regulator
Caption: upstream regulators predicted a list of more than 400 potentially regulating molecules (Supplementary Table **5**)  Supplementary Table 5
Genes (354): SCARB1, MARCHF3, ASXL2, CYP27A1, ATG7, HSPA5, ACACB, BMP6, MAPK14, DBP, BMAL1, NR2F1, CD36, FOXA2, FABP2, ANGPTL8, RARB, CASP1, ARTN, FOS, GRM2, ABCB6, POR, APOB, MAPK9, SPP1, ADRA2A, NR1H2, HR, TXLNG, NR1I3, RTN2, FFAR3, GSR, NFIL3, IGF2, HRAS, POU2F1, LIPE, IFT88, C5, ABCA1, ANGPT2, ZNF350, APP, NR2F2, LGR4, INSIG2, BCL11A, RPTOR, ZBTB20, GNA15, IFI16, CFTR, TP53, SH3TC2, CSF1, TNFSF12, IHH, TG, CTNNB1, MBTPS1, MYOD1, SREBF2, DMRT1, NPSR1, HIC1, CTSG, AKT1, FA2H, RXRB, SYVN1, KLB, ITCH, ESRRA, SRF, PPARD, IL5, HINT1, SLCO1C1, PLIN5, TXNRD1, ACSS2, CRBN, DBI, NRIP1, INHA, NRAS, DPP3, CEBPA, ASXL1, IL13, IAPP, OBP2B, AHRR, FABP1, IL25, BCAP31, PIAS1, PRL, CHCHD5, KDM1A, FGF10, ITGAX, ITGAM, NEU1, FDFT1, ATP2A2, HOXC8, AGPAT2, PPARGC1B, AR, SELPLG, NFE2L3, ATP7B, SMARCA1, PPIG, BFAR, CYP1A2, RET, CD5, ABCB11, APOA2, CYP1A1, CLOCK, PPARA, ANGPTL3, GCK, NCOR1, SLC10A1, EGR2, PIK3R1, NFE2L2, RXRA, ZNF91, APCS, HSD17B1, GSTZ1, PPARGC1A, KDM8, NR0B2, SHANK3, CD86, MRTFA, SMAD4, KIF26B, SLC13A1, PTMA, PPP1R1A, SLC27A2, GPER1, CLDN6, HNF4G, CDK19, PICK1, FGF4, ACOX1, NEK2, LPIN1, HMGA1, SIRT1, GADD45GIP1, MFSD2A, A2M, MEX3A, MLX, MAX, FOXO1, INSR, TNIP2, TNF, NR1H3, IL1A, NCOA1, SCAP, LMNB1, HNF1A, EP300, PLAA, IL1RN, EFNA2, CYP3A4, GH1, SPOP, GSTT1, NR1I2, RORC, APOE, ENC1, NFX1, PRKAA1, LIPC, CIDEC, PISD, LHCGR, LDLR, SLC25A13, UCP1, MAP4K4, CLPP, ESR1, PPARG, MRTFB, CDKN2D, SIRT3, NR1H4, ARNT, MAPK8, PLIN1, RPS6KB1, WT1, FOLR1, PEX5L, SREBF1, NCR3, BRD4, FOXO4, PML, OSBPL8, PLA2R1, IL12B, TGFB1, FANCD2, IL1B, ST6GAL1, ONECUT1, SULT1E1, CD93, NFYA, BHLHE40, ELOVL2, EGF, AHR, AHCTF1, NR0B1, PRKAA2, FECH, HSD17B4, PEBP1, LEPR, SMAD3, SIRT2, CYP7A1, KLF16, ZNF140, PDE8A, CFH, NR5A2, MED1, KIF3A, APOBEC1, FUT8, SELP, NR3C1, EHHADH, CIP2A, RIPK2, RORA, TSC2, IGF2BP2, LEP, BCL11B, TYROBP, KLF15, CLEC4M, MED13, CLUH, SRC, RNF5, MAPK7, NR5A1, MAP2K5, IFNB1, CEBPB, NRG4, HSPG2, CREB3L3, LPL, MED28, MUC1, PADI4, EIF2S1, FMO3, BARD1, FGF19, ACACA, RUNX1T1, TRA2B, NRG1, CYP8B1, STAT5B, HDAC3, OGA, OVGP1, ATF4, IL2, SLC51A, ATP5IF1, SPIC, LGR5, RGS2, FBXL5, HNF4A, CREB1, PROM1, SLC10A2, NPPB, SLC39A14, CD244, PCYT1A, SIAH2, NCOA2, NFIA, CNR1, CTNNBIP1, PRKAG3, GNA14, MYC, ELOVL5, PTEN, IL6, ALB, NPC1, MTTP, NPC1L1, NAPB, FOXH1, RCE1, ERN1, SFRP1, BAG4, INSIG1, CREM, ACSL3, SMPD1, GPS2, SLC30A9, TXN, GNAQ, SIRT6, GPD1, MAF, NR4A1, TRIP11, RXRG, FOXA3, CLEC2A, FGF1, FGFR4, SCP2, SLC2A1, MLXIPL, CYP51A1, BDNF
